Paper: PMC8906558
Gene lists read by software from the paper's tables and supplementary files (Rummagene). Names were converted to human gene symbols, whatever the organism studied; row order is not kept.

Column: FSB2-35-e21423-s002.docx-0-Supplemental_Table_1_Primer_sequences
Genes (8): CD36, CPT1A, GAPDH, GCM1, PDK4, SLC27A2, SLC27A4, SLC2A1
